Source: Rummagene, which extracts columns of genes from supplementary tables. Genes are given as human symbols even where the study used another organism, and not in the table's order.

Genes (9): IL13, VEGFA, IL6, IL1B, IL12B, CD4, TNFRSF10B, NGF, CD3E
Column: v1.xml-Extended_Data_Table_2-Binding_target

Paper: PMC4246050
